Source: Rummagene, which extracts columns of genes from supplementary tables. Genes are given as human symbols even where the study used another organism, and not in the table's order.

Genes (15): APEX2, APTX, ATM, CHEK2, DCLRE1C, ID1, LIG3, LIG4, MSH3, NBN, NHEJ1, POLB, RAD52, XRCC4, XRCC6
Column: supp_evu122_Supplementary_file.docx-0-Gene; supp_evu122_Supplementary_file.docx-1-Gene
Caption: Supplementary Data

Paper: PMC4122922
